Source: Rummagene, which extracts columns of genes from supplementary tables. Genes are given as human symbols even where the study used another organism, and not in the table's order.

Genes (19): FAU, HTR1E, PSMD1, RPS13, RPS15, RPS16, RPS17, RPS18, RPS19, RPS20, RPS21, RPS23, RPS24, RPS25, RPS26, RPS27, RPS28, RPS29, RPS5
Column: ijerph-17-04537.nxml--No
Caption: were much higher than those of other species in the urban areas of Wuhan (**Table 1**)  Dominant bryophyte species and their important valuesS1S2S3S4S5S6S7S8S9S10S11S12S13S14S15S16S17S18S19S20S21S22S23S24S25S26S27S28S29S30S31S32S33

Paper: PMC7344691
